Source: Rummagene, which extracts columns of genes from supplementary tables. Genes are given as human symbols even where the study used another organism, and not in the table's order.

Genes (14): CITED2 FTMT IL1RN IRS2 KCNMA1 KLF3 MB NSD1 PIK3C2G PKP2 PSMG1 SCNN1B TACR3 TRDN
Column: 1753-6561-3-S7-S86.nxml--Unnamed_3
Caption: TIC effects. At a significance level of α = 10-5, we displayed in Table **3**  Genes containing ≥ 1 SNPs with "pure" SNP × TIC interactions for CHD (α = 10-5), and p-values for most significant SNPs and their MAFsTNNI3KCNBPPCDH7PARP8TRDNEIF3HSGCZFREQFASGABRG3TJP1ARHGAP17

Genes (12): ARHGAP17 CNBP EIF3H FAS GABRG3 NCS1 PARP8 PCDH7 SGCZ TJP1 TNNI3K TRDN
Column: 1753-6561-3-S7-S86.nxml--Gene

Paper: PMC2795989
